Gene lists read by software from the paper's tables and supplementary files (Rummagene). Names were converted to human gene symbols, whatever the organism studied; row order is not kept.

Genes (55): ANXA1 APAF1 AVEN BAD BAK1 BAX BBC3 BCL2 BCL2A1 BCL2L1 BCL2L10 BCL2L11 BCL2L12 BCL2L14 BCL2L2 BID BIK BIRC2 BIRC3 BMF BNIP3 BNIP3L CALR CASP10 CASP3 CASP6 CASP7 CASP8 CASP9 CFLAR CRADD CSE1L CYCS DIABLO FADD FAS FASLG HRK LRP1 MCL1 MOAP1 PMAIP1 RIPK1 SH3GLB1 TNF TNFRSF10A TNFRSF10B TNFRSF10C TNFRSF10D TNFRSF1A TNFRSF1B TNFSF10 TP53 TRADD XIAP
Column: 12885_2021_Article_7886.nxml--Symbol
Caption: probable correlation with BAK1, BNIP3, CSE1L, FAS, and risk score, as shown in Table **5**  The clinical correlation analysisBAK1BNIP3CSE1LFASriskScore

Paper: PMC7891020
